Paper: PMC12819468
Source: Rummagene, which extracts columns of genes from supplementary tables. Genes are given as human symbols even where the study used another organism, and not in the table's order.

Column: 277_2026_Article_6831.nxml-Table_2-Unnamed_0
Genes (7): DNMT3A WT1 IDH2 TET2 CEBPA IDH1 GATA2
